Paper: PMC8435702
Source: Rummagene, which extracts columns of genes from supplementary tables. Genes are given as human symbols even where the study used another organism, and not in the table's order.

Column: mmc2.docx-0-abbre-viation
Caption: Supplemental Table S1
Genes (15): ACER3 FAAH CPVL CTSZ ACER1 NAAA CTSS ASAH1 DPEP1 CTSB ACER2 ACY1 CTSH ASAH2 SCPEP1
